Paper: PMC7552539
Gene lists read by software from the paper's tables and supplementary files (Rummagene). Names were converted to human gene symbols, whatever the organism studied; row order is not kept.

Column: 12935_2020_Article_1581.nxml--Competing_target_mRNA
Caption: CircRNAs are relatively more resistant to degradation compared with linear RNA because the **3**  Validated ceRNA networks shaped by the ceRNA function of circRNAs in HCCMAPK1, CSF-1AFPCCNE1, PIK3CDABCC2TXNDC5YAPFBLIM1RHEBFZD5HDAC, CDK2HDGF, HIF1ANUSP7HMGB1, RAGE–FAKCCND3CDK4SET-------MAPK1Bcl2SnailCTNNB1EZH2SMAD6NFATC3PCK1ISM1SHPRHp21TIMP3MAPK-14TET1ADAMTS13RCAN1SMAD2RUNX3Notch1
Genes (27): ABCC2, ADAMTS13, AFP, CCND3, CDK4, CTNNB1, EZH2, FBLIM1, FZD5, ISM1, MAPK1, NFATC3, PCK1, PTK2, RCAN1, RHEB, RUNX3, SET, SHPRH, SMAD2, SMAD6, TCEAL1, TET1, TIMP3, TXNDC5, USP7, YAP1
